Paper: PMC3418332
Source: Rummagene, which extracts columns of genes from supplementary tables. Genes are given as human symbols even where the study used another organism, and not in the table's order.

Column: v1.xml-Table_2-Closest_gene
Genes (16): SUPT20H, IPO7, TBX1, CDYL2, DCUN1D5, YWHAZ, SH2D7, PMS1, BCL2L13, ASB3, ALG5, NEFM, F13A1, CHAT, DCLK1, SLC26A11
